Paper: PMC10491994
Source: Rummagene, which extracts columns of genes from supplementary tables. Genes are given as human symbols even where the study used another organism, and not in the table's order.

Column: mmc1.pdf-1-MOUSE; mmc2.pdf-15-MOUSE
Genes (6): IFITM1, IFITM3, IFNAR1, IL6, MAVS, OCLN

Column: mmc1.pdf-2-HUMAN; mmc2.pdf-16-HUMAN
Genes (6): BST2, IFIT1, IRF1, MAVS, OCLN, STAT1
